Paper: PMC4008319
Gene lists read by software from the paper's tables and supplementary files (Rummagene). Names were converted to human gene symbols, whatever the organism studied; row order is not kept.

Column: v1.xml-Table_I-Marker
Genes (11): ANPEP, CD2, CD33, CD34, CD4, CD5, CD7, CD8A, MME, PTPRC, TNFRSF8
